Paper: PMC11918030
Source: Rummagene, which extracts columns of genes from supplementary tables. Genes are given as human symbols even where the study used another organism, and not in the table's order.

Column: iovs-66-3-28_s001.pdf-0-Unnamed_0
Genes (10): SPP1, ITGA11, ACTA2, LRRC15, AMOT, THBS1, TEAD4, CCN2, COL11A1, IBSP
